Gene lists read by software from the paper's tables and supplementary files (Rummagene). Names were converted to human gene symbols, whatever the organism studied; row order is not kept.

Genes (18): CHIC1, UTP14A, SYP, CLCN5, GNL3L, EIF2S3, HMGB3, KDM6A, DDX3X, TAF1, BGN, MED12, CXorf38, TIMM17B, ITM2A, PBDC1, SHROOM4, TCEAL9
Column: bies0036-0746.pdf-1-Human

Paper: PMC4143967
